Paper: PMC7147391
Gene lists read by software from the paper's tables and supplementary files (Rummagene). Names were converted to human gene symbols, whatever the organism studied; row order is not kept.

Column: ee9-4-e083-s001.docx-0-eTable_1_CpG_sites_discovered_in_HEALS_with_the_EPIC_array_4
Genes (20): USP14 CDH23 EML2 MAPRE2 NBR1 FUOM BMF MYEOV ANKRD13B USHBP1 SNX25 SHFL UNKL FOXL2NB UBTD1 MSI2 MRRF TEPSIN NSMF ATP1B3

Column: ee9-4-e083-s001.docx-1-eTable_2_CpG_sites_discovered_in_meta-analysis_4
Genes (136): CUZD1 TTC7A GINS3 SLC12A9 MBNL2 PTPRS ARHGEF10L H1-1 ZNF267 SPSB1 SHFL PIK3CD NDUFS2 NFIC KAZALD1 USHBP1 SORCS2 THADA CD47 TRIO MAP1LC3B2 LCN8 CCDC116 XPO1 LIMD1 CYB561 NSMF SYT11 DSE MFAP2 STXBP6 CCNF MAN1C1 ELOVL6 XRCC3 CACHD1 TRIM66 KLHL21 CMIP ATP6V0C CFAP20DC TEPSIN MAP4K2 VWA7 AMD1 DAND5 NOD1 MYH10 SNAP47 RASAL1 TBC1D24 GAS7 RERE KRTAP1-5 DSN1 FCER2 GNAO1 KCNA6 CLCN7 CAMTA1 CXXC5 CSMD3 RNF144A WFIKKN2 CRYL1 HAUS4 CRIM1 EML2 MAVS PRKCG SREBF1 CLEC17A DOCK9 PANK4 PAX7 RPS6KB2 SBNO2 LCK PRDM16 NNT CBFA2T3 MCC BRF1 CD37 PLA2G2C PRRC2A PLA2G2D PPP1R18 TSPAN4 ERC2 SLC37A4 CFAP73 FAIM2 SEMA5B CYRIA MOB3A CD2BP2 CERS6 SLC4A4 CYP27B1 KIF16B LRP1 IL10 RAD51B RARA MSI2 MYEOV ESR1 IL17REL FRMD4A MYO1B SEMA6B FBRSL1 KCNJ4 GLIS1 RREB1 TESC EFNA1 RHD NRXN2 NBR1 UNKL GABRR1 ZFR2 SOX1 CCDC88B CEACAM16 B3GALT5 CHRNA5 RUVBL2 PACC1 IFT140 STK24 SQSTM1 NIBAN3 EDC3
